Paper: PMC11386931
Gene lists read by software from the paper's tables and supplementary files (Rummagene). Names were converted to human gene symbols, whatever the organism studied; row order is not kept.

Column: aging-16-206081-s004.xlsx-pleiotropy-Drug_Target; aging-16-206081-s005.xlsx-Sheet2-Drug_Target
Genes (5): IL13, IL5RA, IL5, IL4, IL4R
